Paper: PMC11668678
Gene lists read by software from the paper's tables and supplementary files (Rummagene). Names were converted to human gene symbols, whatever the organism studied; row order is not kept.

Column: Table2.xlsx-Sheet1-GENE
Genes (148): ADORA2A, B2M, BTLA, BTNL2, CCL1, CCL11, CCL13, CCL14, CCL15, CCL16, CCL17, CCL18, CCL19, CCL2, CCL20, CCL21, CCL22, CCL23, CCL24, CCL25, CCL26, CCL27, CCL28, CCL3, CCL4, CCL5, CCL7, CCL8, CCR1, CCR10, CCR2, CCR3, CCR4, CCR5, CCR6, CCR7, CCR8, CCR9, CD160, CD244, CD27, CD274, CD276, CD28, CD40, CD40LG, CD48, CD70, CD80, CD86, CD96, CSF1R, CTLA4, CX3CL1, CX3CR1, CXCL1, CXCL10, CXCL11, CXCL12, CXCL13, CXCL14, CXCL16, CXCL17, CXCL2, CXCL3, CXCL5, CXCL6, CXCL8, CXCL9, CXCR1, CXCR2, CXCR3, CXCR4, CXCR5, CXCR6, ENTPD1, HAVCR2, HHLA2, HLA-A, HLA-B, HLA-C, HLA-DMA, HLA-DMB, HLA-DOA, HLA-DOB, HLA-DPA1, HLA-DPB1, HLA-DQA1, HLA-DQA2, HLA-DQB1, HLA-DRA, HLA-DRB1, HLA-E, HLA-F, HLA-G, ICOS, ICOSLG, IDO1, IL10, IL10RB, IL2RA, IL6, IL6R, KDR, KIR2DL1, KIR2DL3, KLRC1, KLRK1, LAG3, LGALS9, LTA, MICB, NECTIN2, NT5E, PDCD1, PDCD1LG2, PVR, RAET1E, STING1, TAP1, TAP2, TAPBP, TGFB1, TGFBR1, TIGIT, TMIGD2, TNFRSF13B, TNFRSF13C, TNFRSF14, TNFRSF17, TNFRSF18, TNFRSF25, TNFRSF4, TNFRSF8, TNFRSF9, TNFSF13, TNFSF13B, TNFSF14, TNFSF15, TNFSF18, TNFSF4, TNFSF9, ULBP1, VSIR, VTCN1, XCL1, XCL2, XCR1

Column: Table3.xlsx-Sheet1-GENE
Genes (60): ADORA2A, ARG1, BTLA, BTN3A1, BTN3A2, CCL5, CD27, CD274, CD276, CD28, CD40, CD40LG, CD70, CD80, CTLA4, CX3CL1, CXCL10, CXCL9, EDNRB, ENTPD1, GZMA, HAVCR2, HMGB1, ICAM1, ICOS, ICOSLG, IDO1, IFNA1, IFNA2, IFNG, IL10, IL12A, IL13, IL1A, IL1B, IL2, IL2RA, IL4, ITGB2, KIR2DL1, KIR2DL3, LAG3, PDCD1, PRF1, SELP, SLAMF7, TGFB1, TIGIT, TLR4, TNF, TNFRSF14, TNFRSF18, TNFRSF4, TNFRSF9, TNFSF4, TNFSF9, VEGFA, VEGFB, VSIR, VTCN1
